Source: Rummagene, which extracts columns of genes from supplementary tables. Genes are given as human symbols even where the study used another organism, and not in the table's order.

Genes (29): ACAN, AK4, BGN, CABP1, CCN5, COL14A1, COL5A3, CRIP2, DACT1, DMD, DSP, ELN, FOXS1, GGT5, HAPLN3, HSPA1A, ID4, IGFBP3, JAG1, JPH2, KCNMB1, NOTCH3, PLPPR4, PPP1R11, RIPK4, S100A14, TNMD, TNS1, TXNIP
Column: CRE2-6-495.nxml--Gene_symbol
Caption: all 14 were confirmed to be upregulated in the MUPS‐1 cells by qRT‐PCR (Table **2**)  qRT‐PCR Analysis of Selected Genes from RNA‐seqACANDACT1DMDDSPHAPLN3HSPA1AID4IGFBP3JAG1JPH2NOTCH3RIPK4S100A14WISP2

Genes (10): ACAN, DACT1, DMD, DSP, HAPLN3, HSPA1A, ID4, IGFBP3, RIPK4, S100A14
Column: CRE2-6-495.nxml--Gene

Genes (22): ACAN, CCN5, DACT1, DMD, DSP, DSPP, HAPLN3, HEY2, HSPA1A, IBSP, ID4, JPH2, MEPE, MMP14, MMP17, MMP2, MMP23B, MMP24, MMP28, RIPK4, S100A14, SPP1
Column: CRE2-6-495-s001.docx-0-Gene
Caption: amelotin (AMTN), CD34, cytokeratin 14 (CK14), enamelin (ENAM), hairy and enhancer of split 1 (HE**S1**)  Table S1. Quantitative real‐time PCR primers  Click here for additional data file

Paper: PMC7545231
